Paper: PMC10659188
Source: Rummagene, which extracts columns of genes from supplementary tables. Genes are given as human symbols even where the study used another organism, and not in the table's order.

Column: pbio.3002372.s009.xlsx-Sheet1-Human_orthologs
Caption: **S1 Table**  The data of the IP-MS experiment using Yep1-GFP as bait.(XLSX)  Click here for additional data file
Genes (18): ALG11 ALG2 ATP13A1 EMC1 FA2H HMGCR LSS MOGS NAT8 NUS1 POR PRKCSH RPN1 SACM1L SPTLC1 SQLE TMEM33 ZMPSTE24
